Gene lists read by software from the paper's tables and supplementary files (Rummagene). Names were converted to human gene symbols, whatever the organism studied; row order is not kept.

Genes (182): FUBP1, NACA, ANXA7, ALDH7A1, AARS1, CLIC1, CALU, MDH1, DLAT, MYL12B, IGF2BP1, ALDH5A1, PMPCB, P4HA1, NME2, HKDC1, ACAT2, APMAP, OCIAD1, NUP155, COPB2, ANXA3, CD44, CBX3, UCHL1, PPA1, ALDH1B1, FH, NHERF1, KTN1, GPI, AHCY, TM9SF2, HSPH1, GNG12, NUP93, MRPS31, LDHB, NUCB1, CASP14, COX6B1, GDI2, PDLIM1, ITGB3, ATP5PD, RAB18, PGAM5, RCN1, DPEP1, RAB7A, MCM2, IKBIP, CLU, STIP1, YWHAG, SSR4, ANXA5, POR, TALDO1, SUCLA2, PODXL, ITGB1, OGDH, CBX5, ERO1A, UGGT1, MIPEP, ATP5F1C, RAB1B, PRDX3, EMD, NOLC1, RAB1A, LAMP1, ERP44, ECHS1, SAMM50, TIMM44, TXNDC5, ITGA2, IARS2, LMAN1, CHCHD2, VAT1, BCAM, ERP29, MSN, VCL, PDHB, UQCRC1, CPNE1, CES1, RTN4, MLEC, PRDX5, HMGCS1, STOML2, HLA-A, FKBP4, SEC23A, PGRMC1, HSPA4, PCYOX1, PLOD2, PDZK1, GFM1, PDHA1, LGALS3, CEACAM6, RAP1B, PSMD2, SEC24C, ATIC, SEMG1, DLST, ATP2A2, SEC22B, GLG1, STAT1, ECH1, LONP1, RPL13A, BTF3, ETFB, DPYSL2, ACADM, DDOST, RUVBL2, LCP1, HSDL2, RHOA, RAB5C, EIF5A, SHMT2, EIF4B, F11R, RAB10, BSG, NADK2, IDH1, LAMC1, RPL30, FSCN1, AK2, PGD, CLINT1, SLC25A24, CDC42, COX4I1, UBA1, IDH2, SNRPN, ACO2, LTF, COLGALT1, NAP1L4, NSF, USP14, PSAP, ACLY, LCN1, ABHD11, PLS1, SLC1A5, MED1, ETHE1, COX5A, SCP2, MCCC2, CYB5R3, CKB, SOD1, LYZ, CAV1, RAB11A, GRPEL1, M6PR, DPP4, EEF1D, MAVS, TLN1, S100A8
Column: Table2.XLSX-1-Unnamed_2
Caption: Click here for additional data file

Genes (80): ECH1, RTN4, ETFB, ERP44, PSAP, MLEC, GRPEL1, CEACAM6, ALDH1B1, DPEP1, MCCC2, LGALS3, OGDH, PDHB, RAB10, PGRMC1, LONP1, COLGALT1, CLIC1, LDHB, ATP2A2, DLAT, CBX5, HLA-A, RAB5C, PDHA1, PLS1, RUVBL2, NUCB1, NUP93, TXNDC5, IARS2, SEMG1, CBX3, LCN1, S100A8, CASP14, RAB18, STOML2, ACADM, UQCRC1, NADK2, DLST, FKBP4, SHMT2, RAB7A, GFM1, MIPEP, FH, VAT1, AK2, PRDX3, PRDX5, ERP29, HSPH1, ACO2, NUP155, ITGA2, APMAP, LAMP1, NSF, MRPS31, CALU, RAB1B, ETHE1, UGGT1, GPI, RAB11A, LYZ, TM9SF2, SLC1A5, POR, ABHD11, LTF, SCP2, ERO1A, TIMM44, RHOA, ECHS1, SUCLA2
Column: Table2.XLSX-2_NCM460D-preyGene
Caption: Click here for additional data file

Genes (55): MYL12B, CALU, IDH2, ITGB3, PGAM5, EIF5A, P4HA1, OCIAD1, NME2, ITGB1, MSN, RAB7A, CAV1, EEF1D, PGRMC1, COX5A, RPL30, LMAN1, COX6B1, ERP29, RCN1, BSG, STOML2, STAT1, UCHL1, SEC22B, LDHB, ATP5F1C, FSCN1, RAP1B, UQCRC1, SSR4, PLOD2, HKDC1, CHCHD2, VCL, CYB5R3, GNG12, KTN1, RHOA, COX4I1, MAVS, LAMC1, CD44, DDOST, PRDX3, SAMM50, SLC25A24, RAB5C, IKBIP, SHMT2, YWHAG, CLU, ATP5PD, EMD
Column: Table2.XLSX-3_HK-2-preyGene
Caption: Click here for additional data file

Genes (85): SEC24C, AARS1, STIP1, ACAT2, TLN1, DDOST, ALDH5A1, CPNE1, NME2, DPP4, PDHA1, ATP2A2, RHOA, RPL13A, NAP1L4, SNRPN, SOD1, BCAM, ALDH7A1, MCM2, LCP1, ERP29, VAT1, MED1, RAB7A, ACO2, ITGB1, PDZK1, PSMD2, PODXL, DPYSL2, UGGT1, EIF4B, VCL, APMAP, PGD, HSPA4, PCYOX1, SEC23A, GLG1, FUBP1, HSDL2, GDI2, LDHB, ACLY, IGF2BP1, PPA1, LAMC1, IDH1, CKB, MDH1, UBA1, CLINT1, ECHS1, NOLC1, IARS2, CLIC1, GPI, RAB1A, FH, EIF5A, PDHB, PMPCB, BTF3, ANXA7, F11R, TALDO1, M6PR, SHMT2, ANXA3, TXNDC5, NACA, NHERF1, UQCRC1, ATIC, PRDX3, CES1, HMGCS1, POR, USP14, CDC42, AHCY, COPB2, PDLIM1, ANXA5
Column: Table2.XLSX-4_Caco-2-preyGene
Caption: Click here for additional data file

Paper: PMC9550266
